Source: Rummagene, which extracts columns of genes from supplementary tables. Genes are given as human symbols even where the study used another organism, and not in the table's order.

Genes (9): BTN3A1, CD276, CD80, CD86, HHLA2, ICOSLG, NCR3LG1, PDCD1LG2, VTCN1
Column: ijbsv16p1767.nxml--Name
Caption: molecules have either positive or negative co-stimulatory signals while modulating immune cell responses (Table **1**)  Different roles of B7 family members in immune cell responseCD80CD86PD-L2, CD273PD-L1, CD274ICOSLCD276B7S1, B7x, Vtcn1VISTA, GI24, Dies1, PD-1HNCR3LG1HHLA2BTF5, CD277, BTN3A1

Genes (6): CD276, CD80, CD86, HHLA2, ICOSLG, NCR3LG1
Column: ijbsv16p1767.nxml--Alternative_name

Paper: PMC7211166
